Paper: PMC4644095
Source: Rummagene, which extracts columns of genes from supplementary tables. Genes are given as human symbols even where the study used another organism, and not in the table's order.

Column: v1.xml-Table_1-Antigen
Genes (9): CD2 CD4 CD5 CD7 CD8A NCAM1 PDLIM7 TIA1 TNFRSF8
